Source: Rummagene, which extracts columns of genes from supplementary tables. Genes are given as human symbols even where the study used another organism, and not in the table's order.

Genes (8): F12, F7, F5, F8, F10, ATP5PF, F11, F9
Column: animals-15-03527.nxml-Table_2-Code

Paper: PMC12729285
